Source: Rummagene, which extracts columns of genes from supplementary tables. Genes are given as human symbols even where the study used another organism, and not in the table's order.

Genes (1397): A2M, ABCA1, ABCA4, ABCG1, ABL1, ACE, ACE2, ACKR1, ACKR2, ACOD1, ACOX1, ADA, ADAMTS12, ADCY5, ADCYAP1, ADIPOQ, ADIPOR1, ADM, ADORA1, ADORA2A, ADORA2B, ADRB2, AFAP1L2, AGER, AGPAT2, AGT, AGTR1, AHCY, AHR, AIF1, AIMP1, AIP, AIRE, AKAP10, AKNA, AKT1, ALDH1A2, ALOX15, ALOX15B, ALOX5, ANG, ANGPT2, ANGPTL2, ANKRD17, ANO6, ANPEP, ANXA1, ANXA7, AP3B1, APC, APEX1, APLN, APOA1, APOBEC1, APOE, APOH, APP, AQP4, AQP5, AQP7, AR, AREG, ARG1, ARHGAP21, ARHGDIB, ARL11, ARL6IP5, ARNT, ARNT2, ARRB1, ARRB2, ARTN, ASAH1, ASH1L, ASIP, ATF1, ATF2, ATF3, ATF4, ATG5, ATG7, ATIC, ATN1, ATP6AP2, ATP6V0D2, ATP8A2, ATXN7, AXL, B2M, B4GALNT1, B4GALT6, BACH2, BARX2, BAX, BCAN, BCL10, BCL11B, BCL2, BCL2A1, BCL3, BCL6, BCOR, BDKRB2, BDNF, BECN1, BHLHA15, BHLHE40, BICC1, BID, BIRC3, BIRC5, BMAL1, BMP2, BMP4, BMP6, BMP7, BNIP3L, BPIFA1, BRAF, BRD2, BRD4, BRD7, BRINP1, BSCL2, BTC, BTK, BTNL2, BTRC, C1QA, C1QTNF4, C3, C3AR1, C5, C5AR1, C5AR2, CA1, CA2, CABIN1, CACNA1A, CACNA1C, CACYBP, CAMK2D, CAMK4, CAMP, CARD11, CARD9, CASP1, CASP8, CASR, CASZ1, CAT, CAV1, CAV2, CBFB, CBL, CBLB, CBR1, CBX5, CCAR2, CCL1, CCL11, CCL19, CCL2, CCL3, CCL3L3, CCL4, CCL5, CCN1, CCN5, CCR1, CCR2, CCR5, CD14, CD180, CD19, CD1D, CD2, CD200R1, CD200R1L, CD209, CD22, CD274, CD28, CD300E, CD300LF, CD36, CD38, CD3E, CD4, CD40, CD40LG, CD44, CD46, CD47, CD48, CD5, CD59, CD69, CD70, CD74, CD79A, CD80, CD81, CD83, CD86, CDH5, CDK19, CDK6, CDK9, CDKN1A, CDKN1B, CDKN2A, CDKN2B, CDKN3, CDX1, CDX2, CEACAM1, CEBPA, CEBPB, CEBPD, CEBPE, CENPU, CERK, CFB, CFP, CFTR, CHD1, CHMP3, CHRNA1, CHUK, CIITA, CIP2A, CISH, CITED2, CLCN5, CLEC10A, CLEC11A, CLEC4D, CLEC4E, CLEC4G, CLEC6A, CLEC7A, CLIC4, CLU, CMKLR1, CNOT3, CNR1, CNTF, COL17A1, COL18A1, COL4A3, COL6A3, COMMD3-BMI1, COPA, CORT, CR2, CRADD, CRBN, CREB1, CREB3L4, CREBBP, CRH, CRHR2, CRLF2, CRP, CSF1, CSF1R, CSF2, CSF2RB, CSF3, CSF3R, CSRP3, CTBP1, CTLA4, CTNNA1, CTNNB1, CTSB, CTSE, CTSG, CTSK, CTSZ, CX3CL1, CX3CR1, CXCL10, CXCL12, CXCL16, CXCL2, CXCL3, CXCL8, CXCR2, CXCR4, CYBB, CYLD, CYP27B1, CYP2E1, CYP2J2, DACH1, DAXX, DDIT3, DDT, DENND1A, DEPDC1, DES, DGKZ, DICER1, DIO2, DIO3, DKK2, DLAT, DLG1, DMD, DMRT1, DNAH8, DNASE2, DNMT1, DNMT3A, DOCK8, DOK1, DPF3, DSCAM, DSCAML1, DUSP1, DUSP10, DUSP14, DUSP2, DUSP4, DUSP6, DYNLT3, DYSF, EBF1, EBI3, ECM1, ECSIT, EDN1, EDN2, EDNRA, EFNB1, EFNB2, EGF, EGFR, EGLN1, EGR1, EGR2, EGR3, EHF, EIF2AK4, EIF4EBP1, EIF4EBP2, ELAVL1, ELF1, ELF3, ELF4, ELF5, ELL2, ELN, EN1, ENPP2, ENTPD1, EOGT, EP300, EPAS1, EPHX2, EPO, EPOR, ERBB2, ERBB3, ERBB4, EREG, ERG, ESR1, ESR2, ETS1, ETS2, ETV4, ETV5, EZH2, EZR, F2, F2R, F2RL1, F3, F7, FABP4, FADD, FANCC, FAS, FASLG, FASN, FAT1, FBXO42, FCAR, FCER1A, FCER1G, FCER2, FCGR1A, FCGR2A, FCGR2B, FEM1A, FES, FFAR3, FFAR4, FGF1, FGF10, FGF19, FGF2, FGF7, FGF8, FGF9, FGFR3, FGL2, FHL1, FHL2, FLT3, FLT3LG, FLT4, FN1, FOLR1, FOS, FOXA1, FOXA2, FOXA3, FOXH1, FOXI2, FOXL2, FOXO1, FOXO3, FOXO4, FOXP1, FOXP2, FOXP3, FOXP4, FPR1, FPR2, FST, FYB1, FYN, FZD9, GAB1, GAB2, GALNT6, GAS2L3, GAST, GATA1, GATA2, GATA3, GATA4, GATA6, GATAD2A, GATAD2B, GBA1, GDF2, GFI1, GFI1B, GH1, GHRL, GHSR, GIP, GLI1, GLI2, GLI3, GNA12, GNA14, GNAI2, GNAI3, GNB1, GNB2, GPC1, GPER1, GPNMB, GPR132, GPR32, GPR34, GPR68, GPR84, GPS2, GRAMD4, GRHL2, GRM7, GRN, GSK3B, GSTO1, GUSB, H1-2, H1-5, HAND2, HAVCR1, HAVCR2, HBB, HCAR2, HDAC1, HDAC2, HDAC3, HDAC4, HDAC6, HDC, HES1, HES5, HESX1, HEXB, HGF, HHIP, HIF1A, HIPK3, HIRA, HLA-DQB1, HLA-G, HMGA1, HMGB1, HMGCS2, HMGN1, HMGN2, HMOX1, HNF4A, HNRNPAB, HNRNPD, HNRNPR, HOXA10, HOXA13, HOXA7, HOXA9, HOXC8, HOXD10, HPRT1, HPSE, HPX, HRAS, HRG, HRH2, HRH3, HS6ST1, HSD11B1, HSP90B1, HSPA5, HSPA6, HSPD1, HSPE1, HTT, HYOU1, ICAM1, ID1, ID2, ID3, IDO1, IDO2, IFI16, IFIH1, IFIT2, IFNA17, IFNA2, IFNA4, IFNAR1, IFNB1, IFNE, IFNG, IFNGR1, IFNK, IFNL1, IFNL3, IFNLR1, IFNW1, IFT57, IGF1, IGF1R, IGF2, IGFBP1, IGFBP3, IGFBP7, IKBIP, IKBKB, IKBKE, IKBKG, IKZF1, IKZF2, IKZF3, IKZF4, IL10, IL10RA, IL11, IL11RA, IL12A, IL12B, IL13, IL15, IL15RA, IL16, IL17A, IL17C, IL17F, IL17RA, IL17RB, IL18, IL18R1, IL18RAP, IL19, IL1A, IL1B, IL1RAP, IL1RAPL1, IL2, IL20, IL21, IL21R, IL22, IL23A, IL24, IL25, IL27, IL27RA, IL2RA, IL2RB, IL2RG, IL3, IL31, IL31RA, IL32, IL33, IL33R, IL36A, IL36B, IL36G, IL36R, IL37, IL4, IL4R, IL5, IL6, IL6R, IL6ST, IL7, IL7R, IL9, IL9R, IMPDH1, INHA, INHBA, INPP5D, INS, INSIG1, INSR, IRAK3, IRAK4, IRF1, IRF2, IRF3, IRF4, IRF5, IRF6, IRF7, IRF8, ITCH, ITGA3, ITGA5, ITGA9, ITGAL, ITGAM, ITGB1, ITGB2, ITGB3, ITIH1, ITK, JAG1, JAK2, JAK3, JUN, JUNB, JUND, JUP, KCNA3, KCNE3, KCNK9, KDM1A, KDM3B, KDM4D, KDM6B, KEAP1, KIT, KITLG, KLF1, KLF11, KLF2, KLF3, KLF4, KLF6, KLK5, KLRC3, KRAS, KREMEN1, KREMEN2, KRT17, KRT3, LAMB2, LAT, LAT2, LATS1, LATS2, LAX1, LCN2, LCP2, LDB1, LDLR, LEF1, LEP, LFNG, LGALS1, LGALS3, LGALS4, LGALS9, LGR4, LGR5, LHCGR, LIF, LILRA2, LILRB1, LIMA1, LIPE, LIPG, LMNB1, LMO1, LMO2, LNX2, LOXL2, LPAR1, LPAR2, LPAR5, LPIN1, LPIN2, LPL, LRP1, LRP5, LRP6, LRPAP1, LRRC4C, LSP1, LTA, LTB, LTB4R, LTBR, LUC7L3, LY75, LY9, LY96, LYL1, LYN, MACROH2A1, MAF, MAFB, MALT1, MAOA, MAOB, MAP2K1, MAP2K2, MAP2K3, MAP2K4, MAP2K6, MAP2K7, MAP3K14, MAP3K2, MAP3K3, MAP3K7, MAP3K8, MAPK1, MAPK10, MAPK11, MAPK12, MAPK14, MAPK3, MAPK8, MAPK9, MAPKAPK2, MAPKAPK3, MAPT, MARCHF1, MARK2, MAS1, MAST2, MBD1, MBD2, MBP, MBTD1, MDC1, MDM2, MECOM, MECP2, MED1, MED21, MED28, MED7, MEF2C, MEIS1, MEOX2, MERTK, MET, METAP2, METRNL, METTL3, MFNG, MICU1, MIF, MKNK1, MLIP, MMP12, MMP14, MMP8, MMP9, MOG, MPL, MRGPRX2, MRTFA, MRTFB, MSC, MSR1, MST1, MTA2, MTMR4, MTOR, MTPN, MUC1, MUC2, MVP, MYB, MYBL2, MYC, MYCBP2, MYD88, MYF6, MYOC, MZF1, NAPA, NBEAL2, NCOA1, NCOA2, NCOA3, NCOR2, NCR2, NCSTN, NDFIP1, NECTIN3, NEDD9, NEK6, NEU2, NEU3, NEUROG1, NFAT5, NFATC1, NFATC2, NFATC3, NFE2L2, NFIL3, NFIX, NFKB1, NFKB2, NFKBIA, NFKBIB, NFKBID, NFKBIZ, NGF, NKAP, NKX2-1, NKX2-5, NLRC4, NLRP3, NLRX1, NMU, NOD2, NODAL, NOS1, NOS2, NOS3, NOSIP, NOSTRIN, NOTCH1, NOTCH2, NPC1, NPC2, NPM1, NPS, NQO1, NQO2, NR0B2, NR1H2, NR1H3, NR1H4, NR1I2, NR1I3, NR2F1, NR3C1, NR3C2, NR4A1, NR4A2, NR4A3, NR5A2, NRAS, NRG1, NRG4, NRP1, NRP2, NRTN, NTN1, NTSR2, NUCB2, NUPR1, OGA, ONECUT2, OPA1, ORAI1, OSCAR, OSM, OSMR, OTUB1, PADI2, PAEP, PAK2, PARD3, PARP1, PARPBP, PAWR, PAX3, PAX5, PAX7, PCDH9, PCYT2, PDCD1, PDK2, PDK4, PDLIM2, PDPK1, PDX1, PEBP1, PECAM1, PELI1, PELP1, PEX14, PF4, PGF, PGR, PI4K2A, PIAS1, PIAS4, PIEZO1, PIGR, PIK3C3, PIK3CD, PIK3CG, PIK3R1, PIKFYVE, PIM1, PIM2, PIM3, PIN1, PKD1, PLA2G10, PLA2G2A, PLA2G2D, PLA2G2F, PLA2G4A, PLA2G6, PLAA, PLAU, PLCE1, PLCG2, PLD2, PLEC, PLEKHA1, PLEKHA2, PLG, PLIN3, PLK1, PNPLA2, POR, POU2AF1, POU2F1, POU2F2, POU5F1, PPARA, PPARD, PPARG, PPIA, PPIF, PPM1L, PPP2CA, PPP2R5C, PPP3CA, PPP3R1, PRAME, PRC1, PRDM1, PRDX1, PRG2, PRKAA1, PRKAG3, PRKCA, PRKCB, PRKCD, PRKCE, PRKCI, PRKCQ, PRKCZ, PRKD1, PRKG1, PRKN, PRL, PRNP, PROC, PROK1, PSEN1, PSEN2, PSMB10, PSMB11, PSMB8, PTEN, PTGDR, PTGDR2, PTGER1, PTGER2, PTGER4, PTGES, PTGIR, PTGS1, PTGS2, PTH, PTK2B, PTN, PTPN11, PTPN2, PTPN22, PTPN6, PTPRC, PTPRJ, PTX3, PYCARD, QKI, RAB7B, RAB9A, RAC2, RAD51C, RAF1, RAG1, RAG2, RAMP1, RANBP10, RAPGEF1, RARA, RARB, RARRES2, RASGRP4, RASSF1, RBBP7, RBCK1, RBM5, RBP1, RBP4, RBPJ, RC3H1, RCE1, REL, RELA, RELB, RETNLB, RFNG, RGN, RGS10, RHBDD3, RHOA, RHOB, RIGI, RILP, RIPK1, RIPK2, RIPK3, RIT1, RNASE1, RNASE2, RNASEH2A, RNASEL, RNF138, RNF31, RORA, RORC, RPS29, RPS6KA3, RPS6KA4, RPS6KA5, RPSA, RPTOR, RRAGA, RSF1, RSPO1, RSPO3, RUBCN, RUNX1, RUNX3, RXRA, RXRB, RYR2, S100A6, S100A8, S100A9, S100P, S1PR1, S1PR2, S1PR3, SAA1, SAMSN1, SASH1, SATB1, SCAP, SCGB1A1, SDHA, SELENOS, SELP, SELPLG, SENP1, SERPINB5, SERPIND1, SERPINE1, SERPINE2, SFTPA1, SFTPB, SGK1, SGPP1, SH2D3C, SH3BP2, SH3GLB2, SHARPIN, SHC1, SHH, SIGLEC16, SIGLEC7, SIGLEC9, SIN3A, SIRPA, SIRT1, SIRT3, SIRT6, SLAMF1, SLAMF9, SLC22A3, SLC27A2, SLC48A1, SLC4A2, SLC6A1, SLC7A2, SLPI, SMAD3, SMAD4, SMARCA4, SMARCA5, SMARCB1, SMARCC1, SNAI1, SNCG, SND1, SOAT1, SOCS1, SOCS3, SOCS5, SOD1, SOS2, SOST, SOX11, SOX2, SOX4, SOX8, SP1, SP3, SPARC, SPHK1, SPHK2, SPI1, SPIB, SPP1, SPRY2, SQSTM1, SRC, SRF, SSTR2, ST6GAL1, STAT1, STAT2, STAT3, STAT4, STAT5A, STAT5B, STAT6, STING1, STK17B, STK3, STK4, STK40, STXBP1, STXBP2, SUMO1, SUMO2, SUMO3, SUMO4, SVIL, SWAP70, SYCP3, SYK, SYT11, SYVN1, TAC1, TAC4, TACR1, TADA2B, TAF4, TAF4B, TAL1, TANK, TBC1D23, TBK1, TBP, TBX21, TBX5, TCF12, TCF21, TCF3, TCF4, TCF7L2, TCIM, TCIRG1, TCL1A, TDO2, TEAD1, TEAD4, TERT, TET2, TFAP2A, TFAP2C, TFCP2, TFEC, TFF1, TFRC, TGFA, TGFB1, TGFB2, TGFB3, TGFBR1, TGFBR2, TGFBR3, TGM2, THBD, THEM4, THPO, THY1, TICAM1, TICAM2, TIFA, TIGIT, TIMD4, TIMP1, TIPE2, TIRAP, TLN1, TLR1, TLR2, TLR3, TLR4, TLR5, TLR6, TLR7, TLR8, TLR9, TLX1, TMEM106A, TMEM123, TMEM79, TMEM9B, TNC, TNF, TNFAIP3, TNFRSF10A, TNFRSF10B, TNFRSF13B, TNFRSF17, TNFRSF18, TNFRSF1A, TNFRSF1B, TNFRSF21, TNFRSF4, TNFRSF6B, TNFRSF8, TNFRSF9, TNFSF10, TNFSF11, TNFSF12, TNFSF13B, TNFSF14, TNFSF15, TNFSF4, TNFSF9, TNIP1, TNIP3, TNK1, TNKS2, TOR1A, TP53, TP63, TP73, TPD52, TPSD1, TPST1, TPT1, TRA, TRADD, TRAF1, TRAF2, TRAF3, TRAF3IP2, TRAF3IP3, TRAF4, TRAF5, TRAF6, TRB, TREM1, TREM2, TREX1, TRIM24, TRIM8, TRPA1, TRPV1, TRPV4, TSC1, TSC2, TSC22D3, TSLP, TWIST1, TXN, TXNDC2, TXNIP, TYK2, TYROBP, UBE2V1, UBP1, UCN2, UCP2, ULBP1, UNC5B, UNC93B1, UPF2, USF1, USF2, USP18, USP19, USP4, UXT, VASP, VAV1, VAV2, VAV3, VCAN, VDR, VEGFA, VEGFB, VEGFC, VEGFD, VHL, VIP, VIPR1, VLDLR, VNN1, VPS36, VRK2, VSIR, VTN, WBP2, WDR83, WNK3, WNT3A, WNT4, WNT5A, WT1, WWOX, WWTR1, XBP1, XCL1, XIAP, YES1, ZAP70, ZBED6, ZBTB16, ZBTB7A, ZBTB7B, ZEB2, ZFHX3, ZFP36, ZFP57, ZFPM1, ZMIZ1, ZMPSTE24, ZNF224, ZNF281, ZNF287, ZNF423, ZNF503, ZNF521, ZP3
Column: Table_2.xlsx-ctl_v_3d_upstream_regulators-2000-2021_QIAGEN_All_rights_reserved

Genes (1181): ABCB4, ABL1, ACE, ACE2, ACOX1, ACSL3, ACSL4, ACTA2, ACTB, ADA, ADAM10, ADAM12, ADAM17, ADAMTS12, ADAMTS18, ADAMTS9, ADCYAP1, ADIPOQ, ADM2, ADORA1, ADORA2A, ADORA2B, ADRB1, AEBP1, AGAP2, AGER, AGRN, AGT, AGTR2, AHCY, AHNAK, AHR, AIF1, AIP, AJUBA, AKAP5, AKIRIN2, AKT1, ALCAM, ALDH1A2, ALOX12, ALOX15, ALOX5, AMOT, AMOTL1, AMOTL2, ANGPT1, ANGPTL3, ANKRD17, ANXA1, APBB1, APC, APLN, APLNR, APOE, APP, AR, ARF4, ARHGAP31, ARID1A, ARID2, ARID4A, ARID4B, ARNT2, ASCL1, ASH2L, ASIP, ASXL1, ATF1, ATF4, ATIC, ATN1, ATOH1, ATOH7, ATP6AP2, ATP7A, ATP8A2, ATP9A, AVP, AXL, B4GALNT1, BACH2, BAG1, BARX2, BCAN, BCAR3, BCL11B, BCL3, BCL6, BDNF, BGN, BHLHE40, BIRC5, BMP10, BMP2, BMP4, BMP6, BMP7, BRAF, BRCA1, BRD2, BRD4, BSCL2, BSG, BTNL2, C3, CACNB4, CALR, CAMK1, CAMP, CASP8, CASR, CAST, CASZ1, CAT, CAV1, CBFA2T2, CBFB, CBX2, CBX5, CCKAR, CCKBR, CCL5, CCN1, CCN2, CCN3, CCN4, CCN5, CCND1, CCND2, CCNH, CCR2, CD209, CD44, CD69, CD9, CDC73, CDH1, CDH11, CDH3, CDH4, CDK19, CDK2AP1, CDK9, CDKN1A, CDKN1B, CDKN2A, CDKN3, CDON, CDX1, CDX2, CEACAM1, CEBPA, CEBPB, CEBPD, CEBPE, CFB, CGA, CHADL, CHD4, CHD7, CHI3L1, CHRM3, CHUK, CIC, CIITA, CINP, CIP2A, CISH, CITED2, CLDN2, CLDN7, CLEC4G, CLOCK, CMA1, CMIP, CNR1, CNTF, COL17A1, COL18A1, COL4A3, COL7A1, COL9A1, COLQ, COMMD1, COMMD3-BMI1, CPEB1, CPXM1, CR1L, CREB1, CREB3L1, CREBBP, CSF1, CSF1R, CSF2, CSF2RA, CSF3, CSNK2A1, CSRP3, CTBP1, CTBP2, CTF1, CTLA4, CTNNAL1, CTNNB1, CTSB, CTSG, CTSS, CUL3, CUX1, CX3CL1, CXCL12, CXCL8, CXCR4, CXXC4, CYBB, CYP11B2, CYP19A1, CYP27A1, CYP27B1, CYP46A1, CYP7A1, DACT3, DAG1, DCN, DDB2, DDIT3, DDR1, DDX17, DECR1, DES, DGCR8, DHPS, DHX9, DICER1, DIO3, DKK1, DKK4, DLL1, DLL4, DMBT1, DMD, DMP1, DMRT1, DNAJB6, DNM1, DNMT1, DNMT3A, DNMT3B, DOT1L, DRD2, DSCAM, DSCAML1, DSP, DTNBP1, DUSP1, DVL2, DYRK1A, E2F3, EAF2, EBI3, EDN1, EDN3, EDNRA, EED, EEF2K, EFEMP2, EFNA1, EFNA2, EFNA4, EFNA5, EFNB1, EGF, EGFR, EGLN1, EGR1, EGR2, EHF, EIF2S1, EIF3E, EIF3I, EIF4E, EIF4EBP1, EIF4G2, ELAVL1, ELAVL4, ELF5, ELN, EN1, ENTPD5, EOMES, EP300, EPAS1, EPHB4, ERBB2, ERBB3, ERBB4, ERG, ERP29, ESR1, ESR2, ETS2, ETV4, ETV5, EXOSC3, EZH2, F2, F2R, F2RL1, F3, F7, FAM3B, FANCC, FAS, FASN, FBN1, FBXO32, FCGR2B, FECH, FERMT1, FERMT3, FEV, FFAR3, FGF1, FGF10, FGF19, FGF2, FGF23, FGF7, FGF8, FGFR1, FGFR2, FGFR3, FGFR4, FGL2, FHL2, FLI1, FLT3LG, FMR1, FN1, FNDC5, FOS, FOSB, FOSL1, FOXA1, FOXA2, FOXA3, FOXC2, FOXE1, FOXF1, FOXF2, FOXG1, FOXL1, FOXM1, FOXO3, FOXO4, FOXP3, FRK, FRS2, FSHB, FSHR, FST, FYN, FZD8, GALNS, GALNT3, GALNT4, GAS6, GAST, GATA1, GATA2, GATA3, GATA4, GATA6, GATAD2A, GBX2, GDF2, GDNF, GFI1B, GH1, GHRL, GIT1, GJA1, GJB1, GLDN, GLI1, GLI2, GLI3, GLIS2, GMNN, GNA12, GNA13, GNA14, GNA15, GNAQ, GNG2, GPC1, GPER1, GPR37, GRB2, GREM1, GRHL2, GRIA2, GRIN2B, GRIN3A, GRP, GSK3B, GSR, GSTO1, GTF2H4, H1-6, H2AX, HBEGF, HDAC1, HDAC2, HDAC3, HDAC4, HDAC8, HEY1, HEY2, HEYL, HGF, HHEX, HIC1, HIF1A, HIF3A, HIPK2, HLA-E, HMGA1, HMGA2, HMGCR, HMOX1, HNF1B, HNF4A, HNRNPA2B1, HNRNPAB, HNRNPK, HOXA10, HOXA13, HOXA3, HOXA4, HOXA7, HOXA9, HOXB1, HOXB13, HOXB2, HOXB3, HOXB4, HOXC6, HOXC8, HOXC9, HOXD10, HOXD3, HPSE, HR, HRAS, HRG, HRH1, HRH3, HSD11B1, HSD11B2, HSF1, HTR2A, HTT, ID1, ID2, ID3, IFNB1, IFNG, IFT20, IGBP1, IGF1, IGF1R, IGF2BP1, IGFBP5, IGSF11, IHH, IKBKB, IKBKG, IKZF1, IL10, IL10RA, IL13, IL17A, IL17C, IL17RA, IL18, IL19, IL1A, IL1B, IL1RAP, IL2, IL20, IL22, IL22RA2, IL25, IL27, IL3, IL33, IL33R, IL36A, IL4, IL4R, IL5, IL6, IL6R, IL7, IL9, INHA, INHBA, INHBB, INPP5D, INS, INSR, IQGAP2, IRAK3, IRF6, IRS1, IRS2, ISL1, ITGA3, ITGA5, ITGA6, ITGAL, ITGAV, ITGB1, ITGB3, ITGB4, ITGB5, ITGB6, ITK, JAG1, JAK2, JAK3, JARID2, JUN, JUNB, JUND, KAT6A, KCNK9, KCNQ2, KDM1A, KDM2B, KDM3A, KDM3B, KDM6A, KIF1B, KIRREL1, KISS1R, KIT, KITLG, KL, KLF11, KLF2, KLF4, KLF5, KLF6, KLF8, KLF9, KMT2A, KMT2B, KMT2C, KNG1, KRAS, KRT17, KRT18, KRT8, LAMA2, LAMB2, LAT, LATS1, LATS2, LCAT, LCOR, LCP2, LDB1, LDLR, LEF1, LEO1, LEP, LEPR, LGALS1, LGALS3, LGR4, LGR5, LHX2, LIF, LILRB1, LIMS1, LIMS2, LIN28A, LIPE, LLGL2, LMNA, LMO2, LOX, LPAR1, LRP1, LRP5, LRP6, LRP8, LTB4R, LTB4R2, LY6K, LYN, MACROH2A1, MAFB, MAP2K1, MAP2K2, MAP2K3, MAP2K5, MAP2K6, MAP3K1, MAPK1, MAPK14, MAPK3, MAPK7, MAPK8, MAPK8IP1, MAPK9, MAPKAPK2, MAPT, MARCHF5, MARK2, MAS1, MBD1, MBD3, MECOM, MECP2, MED13, MED16, MEF2A, MEIS2, MEN1, MEP1B, MERTK, MESP1, MESP2, MET, METTL3, MEX3A, MGAT3, MGAT5, MIA, MIF, MITF, MKNK1, MKX, MLLT3, MLYCD, MMP14, MMP2, MMP8, MMP9, MPL, MPO, MRTFA, MRTFB, MST1, MSTN, MSX2, MTA1, MTDH, MTOR, MUC1, MUC4, MYB, MYC, MYCBP2, MYCN, MYD88, MYDGF, MYF6, MYH9, MYOC, MYOCD, MYOD1, MYRF, MYZAP, MZB1, NAMPT, NANOG, NCAM1, NCKAP1L, NCOA3, NCOA4, NDUFAF3, NEDD4L, NEK6, NELFB, NEUROD1, NEUROD2, NEUROG1, NEUROG2, NEUROG3, NF1, NF2, NFASC, NFAT5, NFATC1, NFATC2, NFATC3, NFE2L2, NFIB, NFIC, NFIX, NFKB1, NFKBIA, NFYC, NGF, NKX2-1, NKX2-3, NKX2-5, NKX3-1, NME1, NME2, NOD2, NODAL, NOG, NOS2, NOS3, NOSTRIN, NOTCH1, NOTCH3, NOTCH4, NOX1, NPC1, NPHS1, NPM1, NPPA, NPTX1, NQO1, NQO2, NR0B2, NR1H3, NR1H4, NR1I2, NR3C1, NR3C2, NR4A1, NR4A2, NR4A3, NR5A2, NRAS, NRCAM, NREP, NRG1, NRG4, NRTN, NRXN1, NSUN6, NT5E, NTF3, NTF4, NTN1, NTRK1, NTRK2, NTRK3, NUDT21, OGA, ONECUT2, OPRM1, OSCAR, OSM, OTUB1, OXT, P2RX4, P2RY14, P2RY2, PAEP, PAK1, PAK4, PARPBP, PAX1, PAX2, PAX3, PAX6, PAX7, PBX1, PBX2, PBX3, PCDH11Y, PCGF2, PCYT1A, PCYT2, PDE11A, PDGFB, PDGFC, PDGFRA, PDLIM2, PDX1, PECAM1, PELP1, PGR, PHC2, PHF1, PHF19, PHIP, PIK3CA, PIK3R1, PIM1, PIN1, PITX1, PITX2, PIWIL1, PKD1, PKM, PKP2, PLA2G10, PLA2G2D, PLA2G4A, PLA2G5, PLAA, PLAG1, PLAU, PLAUR, PLG, PLK1, POLR2A, POSTN, POU3F2, POU4F1, POU4F2, POU5F1, PPARA, PPARD, PPARG, PPARGC1A, PPBP, PPIF, PPP1R13L, PPP1R15A, PPP2CA, PPP2R2A, PPP2R5B, PPP3R1, PPP4R3A, PPP4R3B, PPP5C, PRDM1, PRDM8, PRKAA1, PRKAA2, PRKACA, PRKAG3, PRKCA, PRKCD, PRKCE, PRKCQ, PRKCZ, PRKD1, PRKG1, PRL, PRNP, PROC, PROK1, PSAP, PSEN1, PSEN2, PSIP1, PSMB11, PSMB8, PTBP1, PTCH1, PTEN, PTF1A, PTGDR2, PTGER2, PTGES, PTGS1, PTGS2, PTH, PTH1R, PTK2, PTK2B, PTN, PTP4A1, PTP4A2, PTPN1, PTPN11, PTPN2, PTPN22, PTPRC, PTPRG, PTPRR, PTTG1IP, PTX3, PXN, PYGO2, RAC1, RAD51C, RAF1, RAMP1, RANBP9, RARA, RARB, RARG, RASSF1, RBM14, RBPJ, RBPJL, RC3H1, RCOR1, RCOR2, RDH10, RECK, RECQL4, RELA, RELN, REST, RET, RETNLB, RFX1, RFXANK, RGS10, RHO, RIPK1, RND3, RNF187, RNF2, RNF31, ROCK1, ROR1, RORA, RORC, RPL10, RRM2, RSPO1, RSPO3, RTN4, RTN4R, RUNX1, RUNX2, RUNX3, RUVBL2, RXRA, RXRB, RYBP, S100A4, S100A8, S100A9, S100P, S1PR1, SAA1, SALL4, SART1, SASH1, SATB1, SATB2, SAV1, SBDS, SCARB1, SCD, SCGB1A1, SCLY, SCX, SEMA3C, SEMA3F, SEMA7A, SERPINA3, SERPINB5, SERPINF1, SERPINH1, SETD2, SF3B2, SFN, SFTPA1, SGK1, SHH, SIM1, SIM2, SIN3A, SIRT1, SIRT6, SIX1, SIX3, SIX5, SKIL, SLC16A2, SLC30A3, SLC39A8, SLC51A, SLC9A3, SLCO1C1, SMAD1, SMAD2, SMAD3, SMAD4, SMAD5, SMAD7, SMARCA2, SMARCA4, SMARCA5, SMARCB1, SMARCD3, SMO, SMTNL1, SNAI1, SNAI2, SNAP23, SNCA, SNCG, SND1, SOD1, SOX1, SOX10, SOX11, SOX17, SOX2, SOX3, SOX4, SOX5, SOX7, SOX9, SP1, SP3, SP6, SPARC, SPDEF, SPHK1, SPI1, SPIC, SPINT1, SPP1, SPRY1, SPRY2, SPTAN1, SPZ1, SRA1, SRC, SRF, SRPK2, SRSF6, SSPN, SSTR2, ST6GAL1, ST8SIA1, STAR, STARD7, STAT1, STAT3, STAT4, STAT5A, STAT5B, STAT6, STEAP3, STK40, STUB1, SUB1, SUCO, SULF2, SUMO1, SUZ12, SYK, SYVN1, TAB2, TAC1, TAF4, TAL1, TBX5, TBXT, TCF12, TCF3, TCF7L1, TCF7L2, TCL1A, TDO2, TEAD1, TEAD2, TEAD3, TEAD4, TEK, TENM1, TERT, TET1, TET2, TFAP2C, TFAP4, TFCP2, TFEC, TFPI2, TFRC, TGFA, TGFB1, TGFB1I1, TGFB2, TGFB3, TGFBR1, TGFBR2, TGM2, THBS1, THRB, TIGIT, TLR4, TMPO, TNF, TNFAIP6, TNFRSF11B, TNFRSF18, TNFRSF1A, TNFRSF8, TNFSF10, TNFSF11, TNIP1, TP53, TP63, TP73, TPM3, TRAF3IP2, TREM1, TRPC1, TRPC3, TSC1, TSC2, TSHR, TWIST1, TWIST2, TXNIP, UGCG, ULBP1, ULK4, UPF2, USP38, VAMP3, VASP, VAV1, VAX2, VCAM1, VCAN, VDR, VEGFA, VEGFC, VEGFD, VGLL3, VGLL4, VHL, VIPAS39, VTN, VWF, WBP2, WLS, WNT1, WNT3A, WNT4, WNT5A, WNT7A, WNT7B, WNT9B, WT1, WWC1, WWOX, XIAP, XPO1, YAP1, YBX1, YY1, ZBED6, ZBTB16, ZBTB32, ZBTB7B, ZEB1, ZEB2, ZFHX3, ZFP36, ZFP36L2, ZFP57, ZFPM1, ZHX2, ZIC1, ZIC2, ZKSCAN3, ZMIZ2, ZMPSTE24, ZMYND10, ZNF202, ZNF217, ZNF24, ZNF350, ZNF503, ZNF750, ZNRF3
Column: Table_2.xlsx-ctl_v_14d_upstream_regulators-2000-2021_QIAGEN_All_rights_reserved

Genes (1050): A2M, A4GALT, ABCB4, ABCD2, ACE2, ACSL3, ACSL4, ACTB, ACVR1B, ADA, ADAM10, ADAM12, ADAM17, ADAMTS12, ADAMTS18, ADAMTS9, ADCYAP1, ADIPOQ, ADIPOR1, ADM2, ADORA2A, ADORA2B, ADRA1A, ADRA1B, ADRA1D, AEBP1, AGER, AGRN, AGT, AGTR1, AGTR2, AHCY, AHR, AIF1, AIP, AJUBA, AKAP10, AKAP5, AKIRIN2, AKT1, ALB, ALCAM, ALDH1A2, ALOX12, AMOT, AMOTL1, AMOTL2, ANXA1, APC, APEX1, APOE, APP, AR, ARG1, ARHGAP31, ARHGDIG, ARID4A, ARID4B, ARNT2, ARRB1, ASCL1, ASXL1, ATF1, ATF4, ATIC, ATN1, ATOH1, ATOH7, ATP6AP2, ATP6V0A2, ATP7A, ATP8A2, AXL, B4GALNT1, B4GALT6, BACH2, BAG1, BCL11B, BCL3, BCL6, BDNF, BHLHE40, BIRC5, BMP10, BMP2, BMP4, BMP6, BMP7, BRAF, BRCA1, BRD2, BRD4, BRMS1, BSCL2, BSG, C3, C3AR1, CACNA1A, CACNB4, CAMK1, CAMP, CASP6, CAST, CASZ1, CAT, CBX2, CCN1, CCN2, CCN3, CCN5, CCNA1, CCND1, CCND3, CCNH, CCR2, CD151, CD200, CD209, CD36, CD44, CD84, CD9, CDC73, CDH1, CDH4, CDK11B, CDK2AP1, CDK6, CDK9, CDKN1B, CDKN2A, CDKN3, CDX1, CDX2, CEBPA, CEBPB, CEBPD, CEBPE, CHADL, CHD4, CHI3L1, CHRM3, CHUK, CIC, CIP2A, CITED2, CLDN7, CLEC10A, CLEC4G, CLEC6A, CMA1, CNR1, COL17A1, COL18A1, COL4A3, COL6A1, COL7A1, COL9A1, COLQ, COMMD3-BMI1, CPB2, CPEB1, CPXM1, CR1L, CRBN, CREB1, CREB3L1, CREBBP, CRH, CRHR2, CRYAB, CSF1R, CSF3, CTCF, CTNNB1, CTR9, CTSB, CTSG, CTSS, CUX1, CX3CL1, CX3CR1, CXCL1, CXCL8, CXCL9, CXCR3, CXCR4, CXXC4, CYBB, CYP11B2, CYP19A1, CYP2E1, CYP46A1, CYP7A1, DACH1, DAG1, DAXX, DCAF13, DCC, DCN, DDB2, DDIT3, DDR1, DECR1, DEK, DGCR8, DGKZ, DICER1, DIO3, DKK1, DLL1, DLL4, DMD, DMP1, DMRT1, DNM1, DNMT1, DNMT3A, DNMT3B, DOCK2, DRD2, DSCAM, DSCAML1, DSP, DTNBP1, DUSP1, DVL2, DYRK1A, E2F3, E2F5, EAF2, EDN1, EDNRA, EED, EEF2K, EFEMP2, EFNA2, EFNA3, EFNA4, EFNA5, EFNB1, EGF, EGFR, EGLN1, EGR1, EGR2, EHF, EIF4EBP1, EIF4EBP2, EIF4G2, EIF5A, ELANE, ELAVL1, ELAVL4, ELMO1, ELN, EMX2, EN2, ENTPD5, EOMES, EP300, EPAS1, EPHB4, ERBB2, ERBB3, ERBB4, ERG, ERN1, ERP29, ESR1, ESR2, ETV4, ETV5, EXOSC3, EYA1, EZH2, EZR, F10, F13A1, F2, F2R, F2RL1, F3, F7, FAM3B, FANCC, FAS, FASN, FBN1, FBXO32, FECH, FERMT1, FERMT3, FEV, FFAR3, FGF1, FGF10, FGF13, FGF19, FGF2, FGF7, FGF8, FGFR1, FGFR2, FGFR3, FGG, FHL2, FIGLA, FKBP5, FKBP8, FMR1, FN1, FNDC5, FOS, FOSL1, FOSL2, FOXA1, FOXA2, FOXC2, FOXE1, FOXF1, FOXF2, FOXG1, FOXL1, FOXL2, FOXM1, FOXO3, FOXO4, FOXP1, FRK, FRS2, FSHB, FSHR, FST, FTH1, FZD8, GALNS, GALNT3, GALNT4, GALNT6, GAP43, GAS6, GAST, GATA2, GATA3, GATA4, GATA6, GATAD2A, GDF2, GFAP, GHRL, GIT1, GJA1, GJB1, GLDN, GLI1, GLI2, GLI3, GLIS2, GMNN, GNA12, GNA13, GNA15, GNAQ, GPR37, GPR37L1, GPX8, GRB2, GRHL2, GRIA2, GRIN2B, GRIN3A, GRM5, GRP, GSK3B, GSTO1, GSTP1, GTF2H4, GTF2IRD1, HAMP, HAND2, HAS2, HBEGF, HCAR1, HDAC1, HDAC2, HDAC3, HDAC4, HDC, HEY1, HEY2, HEYL, HGF, HIF1A, HIP1, HIPK2, HMGA1, HMGCR, HNF1B, HNF4A, HNRNPA2B1, HNRNPAB, HOXA10, HOXA13, HOXA4, HOXB1, HOXB13, HOXB2, HOXB3, HOXB4, HOXC6, HOXC8, HOXD3, HOXD8, HOXD9, HPSE, HR, HRAS, HRG, HRH1, HRH3, HTR2A, HTR7, HTT, ICAM1, ID1, ID2, IDO1, IFNB1, IFNG, IFT20, IGF1, IGF1R, IGF2BP1, IGFBP5, IGSF11, IHH, IKBKB, IKZF1, IL10, IL10RA, IL13, IL17B, IL17RA, IL19, IL1A, IL1B, IL1R1, IL23A, IL3, IL33, IL36A, IL36R, IL6, IL6R, INAVA, INHA, INHBA, INHBB, INPP5D, INS, IQGAP2, IRAK1BP1, IRAK3, IRF6, IRS1, ISL1, ITGA1, ITGA5, ITGA6, ITGA9, ITGAL, ITGB1, ITGB2, ITGB3, ITGB4, ITGB5, ITGB6, JAG1, JAK2, JUN, JUNB, JUND, KAT6A, KAT7, KCNA3, KCNE3, KDM1A, KDM3A, KDM3B, KDM8, KDR, KEAP1, KIF1B, KIRREL1, KISS1R, KL, KLF11, KLF2, KLF4, KLF5, KLF6, KLK8, KMT2A, KMT2B, KMT2C, KNG1, KRAS, LAMA2, LAMB2, LAT, LATS1, LATS2, LCP2, LDB1, LEF1, LEO1, LEP, LGALS1, LGR4, LHCGR, LHX2, LIF, LILRA2, LILRA5, LILRB1, LIMS1, LIMS2, LIN28A, LMO2, LOX, LPAR1, LPAR3, LPIN1, LRP1, LRP5, LRP8, LY6E, LY6K, MACROH2A1, MAFB, MAP2K1, MAP2K2, MAP2K3, MAP2K6, MAP3K1, MAP3K14, MAP3K3, MAPK1, MAPK13, MAPK3, MAPK8, MAPK8IP1, MAPT, MAS1, MBD1, MBD3, MBTD1, MECP2, MED16, MEF2A, MEF2C, MEIS1, MEIS2, MEN1, MESP1, MESP2, MET, MGAT3, MIA, MITF, MKNK1, MKX, MMP12, MMP14, MMP3, MMP8, MMP9, MRTFA, MRTFB, MSLN, MSR1, MST1, MSTN, MSX2, MTA1, MUC1, MUC2, MUC4, MYC, MYCN, MYDGF, MYF6, MYOC, MYOCD, MYOD1, MYRF, MYZAP, MZB1, MZF1, NAA10, NAMPT, NANOG, NCAM1, NCKAP1L, NCOA3, NCOA4, NEK6, NELFB, NET1, NEUROD1, NEUROD2, NEUROG1, NEUROG2, NEUROG3, NF1, NFASC, NFATC1, NFE2L2, NFIB, NFIC, NFIX, NFKB1, NFKBIA, NFKBID, NFKBIZ, NGF, NKX2-1, NKX2-5, NKX3-1, NLGN2, NME2, NODAL, NOG, NOS2, NOS3, NOSTRIN, NOTCH1, NOTCH2, NOTCH3, NOTCH4, NPAS3, NPHS1, NPM1, NPR1, NPTX1, NQO1, NQO2, NR0B2, NR1H4, NR1I2, NR2F2, NR3C1, NR3C2, NR4A1, NR4A2, NR4A3, NR5A2, NRAS, NRCAM, NREP, NRG1, NRG2, NRTN, NRXN1, NSUN6, NTF3, NTF4, NTN1, NTRK1, NTRK2, NTRK3, NUCB2, NUDT21, OGA, OLR1, OPA1, OPRM1, OSM, P2RX4, P2RY14, PADI4, PAK1, PAK4, PARPBP, PAX1, PAX2, PAX3, PAX6, PAX7, PBX1, PBX2, PBX3, PCBP2, PCDH11Y, PCGF2, PCYT1A, PDE11A, PDGFB, PDGFC, PDK2, PDK4, PDLIM2, PDX1, PECAM1, PELP1, PGR, PHC2, PHF1, PHF19, PHF21A, PIEZO1, PIK3CA, PIK3R1, PIM1, PIN1, PITX2, PIWIL1, PIWIL4, PKD1, PKP2, PLA2G2A, PLA2G2D, PLA2G5, PLA2G6, PLAA, PLAG1, PLAT, PLAU, PLCE1, PLG, PLK1, POLR2A, PON2, POSTN, POU4F1, POU4F2, POU5F1, PPARD, PPARGC1A, PPBP, PPIF, PPP1CA, PPP1CC, PPP1R13L, PPP1R15A, PPP3R1, PPP4R3A, PPP4R3B, PRDM1, PRDM8, PRDX1, PRKAA1, PRKAA2, PRKAB1, PRKAB2, PRKAG3, PRKCA, PRKCD, PRKCE, PRKCQ, PRKD1, PRKG1, PRNP, PROC, PROS1, PSEN1, PSEN2, PSMB10, PSMB11, PSMB8, PSMD4, PTAFR, PTBP1, PTCH1, PTF1A, PTGER1, PTGER2, PTGER3, PTGES, PTGS1, PTGS2, PTH, PTH1R, PTHLH, PTK2, PTK2B, PTN, PTP4A1, PTPN2, PTX3, PXN, PYCARD, RAC1, RALBP1, RANBP9, RAP1A, RARA, RARB, RARG, RASSF1, RBM15, RBPJ, RBPJL, RCHY1, RCOR1, RCOR2, RELA, RELN, REST, RET, RETNLB, RFXANK, RHO, RIC3, RNF138, RNF2, RNF31, ROCK1, ROR1, RORA, RPL10, RPS6KA5, RRM2, RSPO3, RTN4, RTN4R, RUBCN, RUNX1, RUNX1T1, RUNX2, RUNX3, RXRA, RXRB, RYBP, S100A4, S100A8, S100A9, S1PR1, SAA1, SALL4, SATB2, SAV1, SBDS, SCD, SCGB1A1, SCLY, SCX, SEMA3E, SEMA3F, SEMA7A, SERPINA3, SERPINC1, SERPIND1, SERPINE1, SERPINE2, SERPINF1, SERPING1, SERPINH1, SETD2, SF3B2, SFTPA1, SGK1, SHH, SHOX2, SIM2, SIN3A, SIRT1, SIX1, SIX3, SIX5, SKP2, SLC16A3, SLC30A3, SLC51A, SLC6A4, SMAD1, SMAD2, SMAD3, SMAD4, SMAD5, SMAD6, SMAD7, SMARCA2, SMARCA4, SMARCA5, SMARCD3, SMO, SMPD2, SMTNL1, SNAI1, SNAI2, SNAP23, SNCA, SND1, SOD1, SOD2, SOX1, SOX10, SOX15, SOX17, SOX2, SOX3, SOX4, SOX5, SOX7, SOX9, SP1, SP3, SPARC, SPDEF, SPINT1, SPP1, SPRY1, SPTAN1, SPZ1, SRA1, SRC, SREBF1, SRF, SRPK2, SRSF2, SRSF6, SSPN, SSTR2, ST8SIA1, STAP2, STAT3, STAT5A, STAT5B, STAT6, STEAP3, STK11, STK38, STK40, STS, STUB1, SUCO, SUMO1, SUMO2, SUMO3, SUZ12, SYT11, SYVN1, TAB2, TAC1, TAF4, TAF4B, TAF7L, TARDBP, TBX5, TBXT, TCF21, TCL1A, TDP2, TEAD1, TEAD2, TEAD3, TEAD4, TEK, TENM1, TERT, TET3, TFAP2C, TFEC, TFPI2, TGFA, TGFB1, TGFB2, TGFB3, TGFBR1, TGFBR2, THBS1, THRB, TMPO, TNC, TNF, TNFAIP6, TNFRSF11B, TNFRSF18, TNFRSF1A, TNFRSF1B, TP53, TP63, TP73, TPSD1, TRAF2, TRAF3IP2, TREM1, TREM2, TRIM28, TRPV1, TWIST1, TWIST2, TXN, TXNIP, ULBP1, ULK4, UNC5B, UPF2, USP37, VAMP3, VASP, VAV1, VAX2, VCAN, VDR, VEGFA, VEGFD, VGLL3, VGLL4, VHL, VIPAS39, VTN, VWF, WBP2, WLS, WNT1, WNT3, WNT3A, WNT4, WNT5A, WNT7A, WNT9B, WT1, WWC1, WWOX, WWTR1, XPA, XRCC5, YBX1, YY1, ZBTB16, ZBTB32, ZEB1, ZEB2, ZFHX3, ZFP36, ZFP36L2, ZFP57, ZKSCAN3, ZMPSTE24, ZMYND10, ZNF106, ZNF217, ZNF281, ZNF350, ZNF503, ZNF750, ZNRF3
Column: Table_2.xlsx-3d_v_14d_upstream_regulators-2000-2021_QIAGEN_All_rights_reserved

Paper: PMC11294112 (part 1 of 2)
